Gene lists read by software from the paper's tables and supplementary files (Rummagene). Names were converted to human gene symbols, whatever the organism studied; row order is not kept.

Genes (6): ATP5PF F2 F3 F5 F7 F8
Column: biomedicines-11-02531.nxml--Formulation; biomedicines-11-02531.nxml--Code
Caption: The results of thermodynamic stability are presented in **Table 2**  Thermodynamic stability of prepared formulaeF1F2F3F4F5F6F7F8

Paper: PMC10525854
